Gene lists read by software from the paper's tables and supplementary files (Rummagene). Names were converted to human gene symbols, whatever the organism studied; row order is not kept.

Genes (17): ANXA1 ANXA11 ANXA2 ANXA4 ANXA5 ANXA6 ANXA7 ATP1A1 CHMP4B CTSB EEA1 GAPDH LAMP2 LGALS3 MAP1LC3B PDCD6IP TOMM20
Column: DataSheet1.PDF-0-Antibody

Paper: PMC10860759
